Paper: PMC10808239 (part 4 of 8)
Gene lists read by software from the paper's tables and supplementary files (Rummagene). Names were converted to human gene symbols, whatever the organism studied; row order is not kept.

Column: 42003_2024_5790_MOESM6_ESM.xlsx-5_Monocle_gene_module-id
Genes (1593): TMED4, C1QL1, CNMD, EIF3G, PDK4, CACNA1B, FKBP4, COA1, TIMM50, SLC38A2, COL3A1, PDRG1, RPS12, BTG2, ENO1, RHOBTB3, NMT1, MYBL1, RPL26, LMNA, RPL29, C12orf75, PENK, C11orf96, HDDC2, KLF10, NPW, SDF2L1, CPXM2, TEKT4, MRPL49, TSLP, TRADD, RPL23A, FTH1, CILP2, HEXB, ZNF385B, EEF1A1, CADM1, CREB3L2, ARF4, APOE, RPL7, SDCBP, RPS4Y1, GOLM1, FASTKD4, CTSK, INPP5D, RAD23A, BAMBI, CES2, TPP1, CIB1, UQCRB, CMKLR1, HSPG2, CHI3L1, RTN3, SNRPC, TRPV4, RPS15, S100B, ANOS1, RPS26, KRT18, MICALL2, ANP32B, PAPSS1, SLC20A1, H4C3, ENHO, HRCT1, VAMP8, FKBP9, MBNL1, SRM, ID4, EIF4A2, UBXN1, ELK3, CNN3, RYBP, SPOCK1, H2AC25, COL9A3, CD151, PRPSAP2, RND3, RNASEH1, FST, S100A13, ATOH8, PNRC1, MAFF, CCNI, SPOCK3, PANX3, TOMM40, SEMA3B, TSC22D4, GAPDH, TMX2, TAF9, CSPG4, PSMD13, COLGALT2, LGALS3, GMDS, KLF2, TOMM7, EHD4, SLC1A5, NELFE, CCDC170, CLMN, HLA-DQB1, GALNT2, CFAP36, ORMDL2, CD63, FOXA3, RP9, TPT1, PRG4, PTGS2, PHYHD1, ENAH, MEA1, SKAP2, LSAMP, BTG1, SLC39A7, TUBA1C, HS3ST3A1, DMKN, RPL31, MRPL52, CDC42EP3, DEDD2, HSPA1B, NIBAN1, ALPL, CHADL, CRABP2, HS3ST1, DCN, CA9, SHOX, DDR2, RPL8, LNPK, PDGFRL, NDUFAB1, RPS3A, TPMT, BLVRA, RCN2, MRPS6, YWHAG, RPLP1, REX1BD, SERF2, HEXA, PUF60, TPM4, TMEM59, WBP2, RBPMS, HMGN3, DDX18, GDF15, PDIA6, TWF1, TSPYL2, CLIC1, PCOLCE, PDXK, TMED10, ANKRA2, RAC1, LSP1, RCOR2, PHLDA3, ANGPTL2, EIF4H, PSMD7, AP3S1, NSFL1C, ARF1, ARL6IP1, MED10, PTGES, COL10A1, FIBIN, BSG, CCT6A, HSPH1, H2BC21, TIMM9, IRF1, LIFR, TMEM14B, NUCB1, TMEM98, GOLIM4, PPDPF, RHOD, C16orf89, SLC7A11, CLK3, COL12A1, DKK3, SERPING1, STK38L, C19orf81, AQP5, MT3, A2M, RPL24, ADAMTS6, PRUNE2, GLRX2, SPP1, APP, MT-ND4L, HMGCS1, P4HA1, TMEM176B, PCSK2, GDF10, ATP2B1, NAA38, C1GALT1, NFE2L1, DDX39A, CTSA, SFRP1, RPL4, COL9A1, AKAP9, MORF4L1, SDC2, TMSB4X, NES, INHBA, SERPINA1, ANKMY2, NFKBIA, RPL23, PFKFB4, MEST, ADPRS, TMEM59L, PSMG3, AK1, PLA2G2A, GFPT2, CLEC11A, MFAP4, SOD3, EGLN3, HOXB7, SCARB1, SRSF9, TMEM123, SDF4, RPL12, RPS7, SPON2, ZDHHC4, PHF1, LTBP4, FBLN7, PURB, PMAIP1, HOXC10, JUNB, NOVA1, CCDC85B, FOSL1, CHCHD2, HES1, COX7C, BBC3, SERPINH1, CHI3L2, RPL7A, RUNX2, RPL27, ARG2, LTBP2, SHF, ICAM1, VKORC1, RPL18A, CHRM3, MFGE8, AK4, VASN, IFITM5, TMEM47, TIMM10B, HMGA1, H3-3A, RAB7A, PPP3CA, RARRES2, HSPA6, CRTAC1, SCRG1, COL11A2, MRPL14, CCN6, PLXDC2, BEX3, LDLRAD4, FXYD5, DBNL, NDUFB9, KLHDC3, PLAUR, TRIB1, MT-ND1, LOXL3, HIF1A, MT-CO1, SFPQ, NNMT, RPS13, ADRB2, NTRK2, STARD3NL, EFEMP1, ACTN4, F3, H2AJ, ERF, PTH1R, FRMD4B, EMILIN1, PPP1R10, CD59, PHLDB1, IER3, NPR3, NQO2, MAD1L1, RDX, OSMR, PCYOX1, TRMT112, TCF4, CTSL, RPL38, GDF5, SLC16A1, NELL2, RIN2, ODAD3, PXYLP1, MT1F, RGS2, MSMP, PEG10, SSBP4, CD99, BZW1, SMAD7, EIF2AK1, F13A1, IGFBP6, H2AZ1, MRPS17, TSPAN1, RPL39, UXS1, HINT1, DEK, SNX3, ISCU, CP, DYNLT1, SERPINE2, RETREG1, NACA, SELENOM, CPE, BGN, RRBP1, P3H2, HSPB8, ANXA2, COL27A1, RPLP2, SMDT1, CRYAB, SPINT2, AAK1, EMP2, ASPH, MT1M, CLU, CEP70, TMEM107, BRMS1, FLOT1, TMED9, P3H4, PLEKHA5, CCDC90B, NME4, PIP4P1, PRPH, CMBL, NUDCD3, RAMP2, HAPLN1, FAM162A, CXCL14, HSPA9, PIGT, RPL7L1, CLMP, MAGED2, KCTD5, ISLR, RPL21, MAN1B1, IFI27L2, BST2, TUSC3, SOCS3, MYDGF, ARHGAP18, MYL12B, OAZ1, CRIM1, HSPA5, NR1H2, SCARA3, FIGNL1, WFDC2, GPC6, RPP25, CAMTA2, QPRT, SLC35B2, GALE, SETBP1, ISG15, PPP1R11, CLIC4, TMEM41B, DYNLT3, PPP1R3C, GNB4, ERG, UCMA, PEBP1, FBLN1, WWTR1, RBCK1, GADD45GIP1, PRKAR2B, DNAJC4, GADD45G, RCAN1, BUD23, CNPY2, FHL1, SULF1, PMP2, GBE1, SH3BGR, TMEM176A, SUB1, MT-ND3, POFUT2, GPSM2, CLTA, CCDC68, PDLIM4, SLC27A2, HLA-E, KCNN4, AEBP1, PBX3, C5orf15, LMO4, TAX1BP1, FGFR3, MT-ND6, CAPG, SAYSD1, KLHL21, ALKBH5, TMX1, DSG2, ZFP36L1, STK26, FOXO1, PNO1, TECR, TMEM14C, VDAC1, RPS19, DAP, DNAJA3, IFITM10, PGK1, CALU, C1orf21, RGCC, PLIN2, PPIC, TM4SF1, PCNP, RPN2, EPYC, PITX3, SMOX, RPL35A, C1QTNF12, PRSS35, MARCKSL1, ASB10, MMP3, H4C8, SLC29A1, PSMB1, COX6B1, PLOD3, PRRT2, RPL37A, CALM2, ELN, YIPF3, ATP6V1E1, CALD1, SLC16A3, SURF2, EMP1, RACK1, OSTC, GOT1, HSPB6, CALR, OAF, ATG101, CISH, TGFBR3L, AGT, HEY1, EMC10, PRSS33, COPS3, TEAD2, ECM2, PA2G4, MGP, PRDX1, THY1, IFI6, GLO1, ASS1, TMEM237, MXRA8, NUDT4, EIF2S2, MCL1, RGS16, COL1A1, IFITM3, SGSM2, NAMPT, S100P, TMEM263, SMOC1, PLK2, EIF4G2, TUBA1A, GTF3A, MAP3K8, MTHFD2, RCN3, DDIT4, TMEM100, DNAJA1, STK17A, PSMD3, PODNL1, UQCC2, KCNMA1, SLC2A1, SLC35G2, HMGN2, THNSL2, TMEM45A, PRDX4, SURF1, PRDX5, WSB1, MRPL57, RBM3, RPS17, PLK3, FRZB, FAF2, FXYD6, TREM1, TGS1, POLR1F, RPS8, NOL7, LDHA, TNFRSF11B, ASNS, BAALC, NFIA, ZSCAN18, CCN1, TNS3, SLC26A2, HSP90AA1, AEN, TSPAN13, SERTAD4, ANAPC16, HNRNPA2B1, SERTAD1, SERPINF1, MUC1, RPS9, WFDC1, ADRM1, PLTP, VIM, EIF1, RASD1, GEM, ETS2, TNNT1, ATF5, SMIM31, KCNG1, SYT1, ELL2, RPS24, ARHGEF2, MT-ND4, MTCH1, PTGES3, DLX5, PSMC4, CEBPB, PPP1R1B, TXNDC12, BNIP3, APLN, TUBB2A, PSMD11, S100A6, CAV1, CLK1, ANGPTL5, EXT2, FXYD1, PSPH, EIF1AX, GSC, RETREG2, NRP1, CACYBP, TPD52, RTN4, UGP2, LTAP1, SDR16C5, RPS4X, IFRD1, LMAN2, RRP7A, PPAN, RPS6, ITM2A, ITM2C, CHST12, CANX, PLOD1, TRPM4, CCN2, COMMD6, P4HA2, ID2, MSC, PACSIN3, CCT7, AOPEP, PSAP, RPS28, CD40, EIF3E, HIF3A, TSC22D1, CHCHD10, GALNT18, COXFA4L2, SPARC, GALNT15, EEF1D, DAZAP2, AHR, JTB, NFE2L2, ACLY, RUNX1, SPRY2, RPS3, DUSP5, CD164, BNIP3L, GTSF1, RTRAF, PKMYT1, ARL6IP5, TIMP1, BRIX1, KLF5, ZNF385A, SPSB1, CCND1, LGALS3BP, RPL10, PRSS23, CTSF, SBDS, EMC7, PSMC3, CDCP1, DAAM1, COL11A1, CHPT1, CDO1, SOX9, TPM2, ITGA4, NDUFA8, CCNC, KIAA0040, DDX5, C1S, PPIA, CST3, BMP1, CKB, DUSP2, HILPDA, IFITM2, GABARAPL1, CDC50A, PITX1, ZNF536, TAGLN2, NAP1L1, PGRMC1, CFH, NIPSNAP2, FSCN1, DTD1, IL1RAP, PSMB2, VMP1, ZFAND5, KRTCAP2, MALSU1, TIMP2, PIP4P2, CCDC88A, LY6E, LIF, PSMA4, RPS25, BHLHE41, MRPL17, TIMP3, NGLY1, MRM2, DOK1, SDC4, ZFYVE21, TMEM165, ALG13, LTC4S, HACD2, RPLP0, SEC61G, FAIM2, RCN1, SLFN5, TUBB2B, TMED2, CSRNP1, HDC, SCUBE3, CAND1, CLIC3, COL16A1, ITM2B, SSR3, COL8A2, MATN2, RPL22, LIMCH1, SPAG4, MT1E, DDX41, BEX4, GPC1, MTFP1, PHLDA1, TTC39C, C11orf24, ATP6V1G1, CAV2, CAVIN3, CREG1, TNNI2, CRIP2, PTN, CHCHD7, FHL2, PTPRN, TIPARP, WWP2, THOC7, DOCK9, RPL15, KRT8, WARS1, COXFA4, COL6A2, PID1, MT1G, FN1, DHPS, CLIP4, RPL28, ODC1, APMAP, TUBB4B, DNAJB9, MAOB, KCTD9, RPL19, PDGFD, FAM180B, PLAGL1, RNF24, COPZ1, CKS2, NDRG1, SNAI2, FABP5, H2AC6, TALDO1, KAT5, IFITM1, CRISPLD2, FAM20C, MESD, ISYNA1, TGFA, TAF1D, CDC42EP5, CTU1, NOL3, THBS3, TSPAN8, CSAG1, ST3GAL1, BOC, SPARCL1, CTSC, EGR1, UBA52, GSDME, SCG5, LOX, SOD2, TARS1, CDKN2B, COX6A1, NMB, SHMT2, ETNK1, SEZ6L2, BLVRB, NUCB2, SDSL, TNFRSF12A, JUN, AIMP2, PSMA3, LUM, IL33R, SCIN, UBB, INSC, LRRFIP1, FGFBP2, MDK, TF, HSPA1A, YARS1, SEMA3A, TES, DNAJB1, STMP1, WIF1, CRISPLD1, CNFN, ZPR1, STX4, CSNK2B, CMPK1, RPL11, ENPP2, NFATC1, CHAD, ISM1, NDN, ZBTB16, SVIP, IKBIP, ENG, CBR1, RPL35, SRPX, SF3B2, LPAR4, LOXL2, GDPD2, SEPHS2, SNORC, UTP4, FSTL4, FOSB, KDELR2, EFEMP2, MAPK1IP1L, PCBP1, TGFBI, CA12, SUMF2, DDX56, TIMCC, COLEC12, CNTFR, EGFL7, RAB20, INSIG2, SKP1, NINJ1, PAM, COL1A2, GSTA4, ATF3, REXO4, DKK1, CCDC190, CDK2AP1, NDUFA12, SMIM3, PLOD2, EXOSC5, YKT6, KCNK5, SLITRK4, TIMP4, ECRG4, AMZ2, SLPI, SELENOW, BBLN, RPS27L, BAG3, PERP, MT-ND5, OST4, SH3BGRL, TPD52L1, CCM2, YIPF2, FBN1, CENPX, FAM133B, XBP1, TNC, NELL1, SRSF3, ADIPOR1, BCAT1, COL9A2, CHPF, TLCD4, RPL41, PLEC, THAP2, ERGIC3, CD79B, CHST3, ORMDL1, SLC44A2, SERINC5, CHLSN, TCEA1, HLA-A, ANGPTL6, GET3, STEAP3, NEDD9, PPP1R15A, KDM6B, FGF7, CTSD, AOC2, SMOC2, LAMP5, MAPRE3, CYTL1, PDE3B, HCFC1R1, NDRG2, TTLL7, COMP, GORASP2, RNF128, MATN3, HSPA13, RPL14, PTRHD1, SOCS2, PTP4A1, RGS3, NOP53, COX19, LPO, MDM2, YIPF6, COX7A1, NDUFAF3, LENG1, MIEN1, TEK, DUSP1, TRMT6, MYLK, HAPLN3, SRSF2, MMP2, PLSCR1, RPS20, SOX8, RER1, BMP3, TGFBR2, COL6A1, SMARCD3, TSPAN3, PSMC1, YWHAQ, GTPBP2, XYLT1, SMIM5, NPDC1, ZNF593, C1R, STC2, DUSP15, BTG3, PSMG4, HSP90AB1, MDFI, ALKBH7, CA2, CHMP5, RPS18, GPRC5C, RPL9, THBS4, ZCRB1, CLEC3A, H1-2, SDHD, TRAF3IP3, TAC1, FBXO2, POLD2, PIK3R1, HSP90B1, ADK, RPL37, PGAM2, EGR2, UBE2E3, WDR45B, EFNA1, ADSS1, CD9, SLAMF9, STING1, RELB, EIF5, CCT8, BAG1, NPM3, GPX3, TFF3, LIN7B, ENO2, EIF4A1, CCDC124, HNRNPM, MMP23B, KLF4, HTRA1, PAPSS2, IFT20, TRPS1, PAX1, PSMC6, SELENOP, SLC38A3, TMEM204, ITGA10, TCEAL2, CEBPD, JPH4, PSAT1, SOD1, BEX1, TMEM11, RALA, PSMC5, LDLR, ICAM2, GSTM5, EDIL3, RPL36, CHRDL2, RIOK3, CHMP4A, MT-CO2, CIAO2A, CTSB, SCGB3A1, PSMD14, ID1, PEA15, TMEM106B, PTTG1IP, CDKN2A, FAM3C, MMP16, EIF1B, UBE2V2, RPL36AL, SERPINB8, HNF1A, RPS14, STOM, RPS21, NLRP1, PTGDS, DDIT3, SAMD11, ACTR3, FGFR1, NR4A2, EMP3, HOXC9, PLD3, MT-ND2, IL20RB, IL17B, PGF, GTF2H5, THBS1, PLA2G4A, KRT7, VIT, PTMA, DPY19L1, HIBADH, ENPP1, AK2, ATP6V0E1, ANXA1, CMTM5, CD163L1, RWDD1, CSRP2, BIN3, NUDC, ADIRF, SSPN, UAP1, GYPC, RHOB, WNT11, PRRX1, ACAN, CTHRC1, PRKCZ, RNF11, OMD, TPM1, RPL17, SUMO2, RPL13A, MEF2C, RPS10, IARS1, ATP5F1B, SMIM7, S100A2, ID3, CCDC107, EVA1A, GLDN, SRP19, CSGALNACT1, CD74, MPZL2, NT5E, CRELD1, CLPP, DARS1, CCDC80, RPL30, BASP1, HSPB2, SNAI1, PTGS1, FTL, LRP1, CD47, ZMAT3, MORF4L2, RRP9, HLA-B, MT-CO3, PKM, PRR5, SAE1, CUTA, TKT, TGFBR3, LRPAP1, LSR, RPS11, C1QTNF3, DLK1, ITIH5, GLT8D2, MATCAP1, HSPB1, TRIM47, SAA1, HNRNPA0, WNK1, SERPINB1, RTKN, EIF3B, ZBTB20, CYBA, SLC25A37, STMN1, POMP, COPZ2, MAP1LC3B, LGMN, CYB5R3, GRN, SRSF7, PLAC9, MT1X, KDELR3, GABARAPL2, HLA-C, QSOX1, MANF, GADD45B, PSMD4, GRB10, PHB1, HCLS1, SERPINE1, PRELP, DUOX1, CLGN, SRP14, UPP1, IGFBP3, HNRNPA1, LAPTM4A, MATN4, RAMP1, PDGFRB, CNOT10, MT-ATP6, ERO1A, IFNGR2, MIDN, CCPG1, RPS16, GAA, HNRNPK, LGALS1, EIF4A3, HNRNPDL, AARS1, DDX3Y, EEF2, XPOT, PDAP1, RPS5, ARL2BP, COL14A1, FKBP14, TRAF4, RPL18, CRIP1, NEK6, HSPA8, TUBA1B, CPAMD8, ANXA5, PTRH2, LITAF, CBX3, SAMD4A, CCDC59, TMSB10, RNH1, BEX2, TRIB3, LONP1, MAP1B, LCN2, HPCAL1, MAGED1, KRT10, SH3BGRL3, TUBB6, METTL5, IBSP, ARID5B, S100A11, GATD3, FAM177B, TOP1, TMEM38B, GADD45A, RPL10A, C1QTNF4, ADM, OSBPL1A, FNDC3B, ATP6AP2, PSMA1, ACP1, RPS2, PYCARD, ARPC2, KLF6, APOD, CPXM1, C12orf57, TNNT3, RPL34, ZFAND2A, CKAP4, RPL32, PDE4DIP, SRA1, SARAF, FAU, ZFP36L2, EPHA3, PPT1, RPS29, LEPROT, MT-CYB, CD55, RNF187, PYCR1, PMP22, SGK1, IER2, FZD9, RPL27A, BRD2, IGFBP7, SAP18, CD33, RPA3, COL2A1, NRN1, SON, SLC39A8, MASP1, OS9, EIF1AY, RPL5, TMBIM6, PRR13, YPEL2, CEBPG, CDK2AP2, PCSK1N, GAS6, RPL3, COL6A3, NXPH4, MPLKIP, VAMP5, RPL36A, CASP8, MATN1, NANS, MIA, EEF1E1, RPS27, PIM3, H3-3B, CHMP2A, LSM5, GREM1, APLP2, SRSF5, ATRAID, SKIL, SLC3A2, HOXB6, SNRPB, AATF, SMPD1, SRSF8, LARP6, PRELID1, FOXC2, NET1, ERRFI1, SQSTM1, PDCD6, RAB11FIP4, CD24, CYSTM1, RPS23, TMEM158, TXNDC15, RPS15A, RBP4, SYT8, FAM43A, NFATC2, CAPN6, EIF3H, STC1, SH3KBP1, ARID5A, ROM1, HS3ST3B1, COPS8, RPL13, NR4A1, TNFRSF10B, HOXB2, GRP, UBE2S, SLX9, CD34, SIM2, S1PR2, SMIM29, AHNAK, APLP1, PAWR, IMP4, PLEKHH2, PFDN2, EIF2S1, RHEB, B2M, PRR4, TPI1, APOC1, MMP13, AOC1, SESN2, LY96, PPIB, SRPX2, CYCS, PSMD12, DSTN, OLFML3, CXXC5, PDPN, NPEPL1, STK32B, EFHD1, PSMC2, TRIM2, DNAJA4, NGF, PSMA2, NT5C3A, PRRX2, HSPE1, MT2A, UBC, ANGPTL4, PYGB, KRT14, JMJD6, P3H1, ALDOA, PHOSPHO1, TGIF1, NFAT5, SLC14A1, TSPO, GLUL, FSTL1, DHRS3, TSPAN6, FOS, S100A1, REEP5, CARS1, VEGFA, RRS1, VTCN1, MRC2, RFLNA, IL11RA, DNAJB4, CCNL1, S100A10, ARMCX2, IGFBP4, HABP4, EEF1B2, SELENBP1, CDKN1A, RAN, RPL6, ANKH, RARG, LRRC59, SGCG, MFAP2, HERPUD2, NUPR1, FMOD, C19orf53, EIF4EBP1, FKBP10, SRGN, SAP30BP, ZFP36, P4HB, TM2D1, CCL2, PCOLCE2, SERPINI1, ARLN, MRPS18B, BHLHE40, PPP2CA, GPX8, PDIA3, PSME1, MYL12A, ACTB, B3GNT7, RPS27A, POLR2C, GSN

Column: 42003_2024_5790_MOESM6_ESM.xlsx-6_Bulk_group-SYMBOL
Genes (901): PDE1A, MKI67, SGMS2, GLUL, STEAP1, IFIT3, AOC2, KIF20A, DCLK1, COL9A2, SAMHD1, SOX9, ID1, WWP2, CD37, DOCK2, CLEC2B, GPR34, OR2J2, STAT1, GINS2, MELK, PCSK2, EPHB2, PCNA, NRIP3, ITPR3, SQOR, RAB27B, DDX21, CD3D, TCIRG1, CSPG4, TM6SF1, ADAM12, CHRNA1, CYTH4, EXTL1, FGF2, DAPK1, BMP3, NRN1, TET1, CCR1, PTPRG, COMP, APOBEC3C, CDH2, BRCA2, ADGRE2, ADSS1, TOP2A, SEMA3B, H2AX, SLAMF8, ADIRF, NRAP, GPT2, CENPF, TMEM51, XRCC2, NTRK2, SCUBE1, CSF3R, MYO1F, TMPO, IQGAP3, KITLG, SLC25A27, MEDAG, FCGR1A, SUV39H2, COL2A1, CYBB, CSF2RA, CYP26A1, ADAMDEC1, TLR8, TMEM45A, CPT1A, LRRC39, RUNX2, DACT1, VLDLR, ANLN, JAML, CDH19, VAMP8, ZFHX4, LBR, SLC38A3, TICRR, CD24, SOX6, PDGFD, STIP1, PRSS35, SLC1A3, DPYD, HPGDS, DEPDC1, FBLN5, PPFIA2, SERPINB2, L1CAM, CCN3, MAOB, ACTA1, MMRN1, GALM, H3C10, DTX3L, VCAM1, ELMO1, PMAIP1, IL7, GALNT3, GRAMD2A, CTPS1, PHEX, CD86, TMEM158, RBL1, NRK, PARP12, HK2, CKAP2L, ABHD5, SPAG5, NIP7, FMO2, GZMA, LILRB1, GYS1, KIAA1549L, SLC37A2, B4GALNT4, TNFSF4, ABCA1, H2AC13, NUF2, ACSL5, CXCL10, IFI16, FGFR3, TSPAN2, RHBDL2, SERTAD4, SORBS1, CD82, ARRB2, SMAP2, HLF, ARHGAP11A, VIT, MYL2, SLC4A3, DSG2, CA9, E2F7, STK32A, SIRPB1, DPP4, MRPL15, ABI3BP, COLGALT2, TMSB4X, C1QBP, SNRPB, CKAP2, MET, HCLS1, SRPX2, OAS1, FAT3, ITGA3, NDNF, ITGBL1, BAIAP2L1, LRRK2, SYNPO2, SIGLEC15, ENTPD3, VWF, EMILIN2, NDC80, H3C11, SHISA9, SMPD3, DCBLD2, RASSF4, DBF4, MYO6, CORO1A, PAG1, CXCL13, CD163, IQGAP2, MCM7, GASK1A, PANX3, OMD, CPN2, ALDOC, CFD, HAUS6, GPR174, CD80, COL9A3, SLC9B2, PPFIA4, CXCL5, BUB1, STMN2, NCEH1, TMEM63C, ADAMTS12, PKIA, MICAL2, GCA, ITGA11, ALPL, NCF2, CSF1R, CDC6, UBE2D1, KIF18A, LTBP2, H4C13, CCL2, CP, CIP2A, PRELP, C1orf162, MYEF2, SLC16A3, ALDH1A1, MME, BAMBI, GPR183, PGD, PCDH7, CLEC3A, SACS, PIK3AP1, GPC6, HEY2, GLIPR2, PSME2, TWIST1, PTPRZ1, CD84, SULT1B1, THEMIS2, FGF5, NUSAP1, DOCK10, ADAM9, RALGPS2, MAP2, C5AR2, FAM162A, CTSL, CD14, CENPE, PDK1, KNL1, CILP, DNER, GBP5, CLIC6, OPN3, SERPING1, MYO5C, MX2, SFRP2, PLXNC1, FAM20A, NCAPG, C3, CCBE1, BMP6, GLIPR1, PPBP, DMP1, EZH2, CENPN, MAN1A1, PPP1R3C, RAD51AP1, LCTL, BIRC3, ANTXR2, WDR76, FAT4, KCNT2, IL16, VAV3, ENO2, SKA3, CST7, CILP2, RSAD2, S100A16, PMS2, PLAU, SPI1, CFH, CDK1, WNT5A, CHMP4C, PTH1R, DDX60, POLQ, KLK4, CCDC18, ZEB2, ADAMTSL1, HLA-DQA1, C1QB, MACIR, BOC, EFR3B, SRGN, ALDH1B1, CA2, SLC36A2, ADAM19, RARB, IFIH1, PYGL, UHRF1, COL11A2, CHI3L1, GPRC5A, KCNJ15, ABCA9, MCM10, MT1M, SMPDL3A, PLEK, ITGA4, ALOX5, HJURP, CHML, ANKZF1, DOCK4, ACP5, H1-5, UNC5C, LAPTM5, ANOS1, TIMELESS, FZD5, CXCL16, GYG2, STRIP2, SLCO2A1, GPR65, RNF212, IBSP, KIF20B, GBE1, PLSCR4, SMC4, ZDHHC15, KIF15, MATN3, NUDCD1, CXCL14, CENPU, CD200R1, FGFR2, NCAPH, STAMBPL1, DACT3, PARP14, CYRIB, CCL13, MAMDC2, ZMAT1, C2, TMEM145, CEP55, CMTM6, CYP4X1, IFITM5, PLTP, NETO2, IGF1, ADAMTSL3, VEGFC, APCDD1, ITGAL, MS4A4A, LGALS3BP, SLC8A3, HAVCR2, CLEC4A, PIP4K2A, PPARG, DOC2B, EFEMP1, STEAP4, RNASE6, EPYC, FOXF2, ZWILCH, ITGA5, CDCA8, C1QC, PRR11, FMNL1, TRIM9, UBASH3B, KIF23, PANX1, ACSL4, CPVL, LGALS1, LRP4, FMO3, PGK1, TMEM100, BUB3, ITGAM, PKDCC, ME2, SELL, MX1, SCUBE3, CENPK, IFI44L, HAS2, HAPLN1, FAM111B, ITGAX, JPT1, GAREM1, BTK, SDK2, CDO1, GPC3, PTCH1, ASPM, HLA-DRB4, SFRP1, UBE2C, CCNE2, TRPV4, SCD, CCDC68, FGF18, ECM2, GBP2, CDC20, CCT5, RGS4, WIF1, RUNX3, PTPRC, PRDM8, DYSF, SELP, MCM5, ITGB4, MS4A6A, NR4A3, NRAS, NDRG1, SLAMF6, LGR4, UBE2L6, RANGAP1, MEST, P2RY13, MCM4, FBXO5, OAS3, FGL2, AIF1, OAS2, SLPI, BHLHE41, COL10A1, CCL5, SLIT3, ADCY2, CFL2, DLX3, PARPBP, EVI2A, DDX60L, MCOLN2, C1QA, TMEM119, SNX10, FPR3, H2AC21, TPX2, CPA4, SGO1, LAP3, EFHD2, CTSB, COMMD8, TLR2, TP53I11, THBS3, CASQ2, RAD54L, CLIC2, SAMD9, NFIB, MYO5B, LEF1, BIN2, VAV1, CIITA, CCNB2, CCN5, PSMD2, COL9A1, KPNA2, MAD2L1, WDHD1, PLA2G7, RANBP3L, NXPH4, LAMA2, CASP1, CDH15, TBC1D2, FBLN2, IL2RA, S100A8, PTGER4, MBOAT2, TYROBP, EXOC6, SLC44A5, CR1, S100A9, SLC13A5, P3H2, AGPAT5, C1QTNF1, PDLIM3, PRIM2, AQP9, IFI30, MYH11, EPHB3, GPX3, ITM2A, MT1A, LCP1, RAB3B, DBP, PTPRJ, GBP4, PLA2G2A, BIN3, ZNF208, SGO2, FRAS1, EXT1, MT1E, AURKB, CYP27C1, MELTF, SPATA18, TAP1, TMT1A, KLF5, HMGA2, IHH, FOXM1, VSIG4, IGSF6, ATRNL1, PIK3CG, TASL, SP7, IGF2BP2, ANKRD44, TFEC, VEPH1, WWC1, H2BC7, HSPH1, ITGA2, TTK, MNDA, GINS1, BASP1, TLR4, DRC11, NMI, H2BC3, SPN, PBK, CXCL11, DOCK11, MMP3, FANCI, DCSTAMP, ZNF483, MMP9, IGFBP4, PAPPA, VGLL3, PRRG4, NES, NSD2, TUBB6, SACK1D, KIF2C, KMO, APOC1, ERO1A, MS4A7, TUBB2A, CHAF1A, ENPP2, LOXL2, PYHIN1, RFC3, CDKN3, SLC7A5, DAPK2, TK1, SLC25A20, BMP8B, MMP13, LY96, S100A12, COL8A1, ADRA2A, PPP4C, APOL6, ITGB3, CTSK, SPARCL1, FGFBP2, LOXL4, PTGES, NR4A1, ISLR, HCK, CXCL9, HELLS, IL33, MAP3K8, DIAPH3, SPC25, PUS7, TPTE, H2BC13, MFAP4, SLC2A1, LCP2, SLC12A6, TNFSF8, H2AC15, PODN, SLC47A1, EVA1C, CRTAC1, CTSC, SLC14A1, KIF18B, MRC1, C1QL1, DLGAP5, LIFR, ITIH6, CCNA2, EVI2B, TLR7, CPAMD8, MMP19, ABCA6, SLAMF9, CAPN3, FIBIN, PSG6, SELPLG, CD48, PARP15, RRM2, UBE2T, NOG, FBP1, EDN1, PLK1, FAM180A, ASF1B, FGF7, VEGFA, CHCHD3, FAR2, BRIP1, CDC25B, IL7R, CHEK1, PRC1, CENPI, SVEP1, CAPN6, MMD, WDR3, BAZ1A, ST8SIA4, PLEKHH2, CGAS, STK26, CRLF1, IL10RA, CYP1B1, ABTB2, PMP2, ARPC1B, ADGRD1, LOXL3, INSIG2, ARPC5, RFX8, LGALS9, FCER1A, TBX20, CD96, CD38, PLAUR, LRRC25, FGFRL1, HS3ST2, FRY, IFI44, FHL5, LRIG3, ETV1, CHAD, HERC6, E2F8, ZNF385B, PRKG2, ZNF395, TRIP13, HOMER2, NEK2, MYH7, FMOD, BMAL2, RAD51, AK5, ATP6V0D2, HGF, SHCBP1, BST2, SOD3, TNFRSF9, NABP1, THBS4, SMOC1, PLN, MGME1, SLIT2, SEZ6L2, DTL, FHOD3, HSPB6, SLC16A1, DOCK8, FRZB, CPA3, PLA2G4A, FERMT3, FHIP1A, PEG10, CKB, F5, CD180, LMNB2, IFIT2, TRIM49B, BTN3A3, ARHGAP18, ERAP2, NPL, CD28, KCTD5, CD53, LRRC1, SATB2, HILPDA, FYB1, COL19A1, ECRG4, GGTA1, IRF1, XYLT1, LOXL1, CD200, OBSL1, PTGS2, APOD, BNIP3, C3AR1, TNFRSF11A, PLAGL1, DLX5, CELF2, TSPAN7, CDCA2, NEIL3, ZNF229, COL24A1, MANSC1, ACAN, RNASE2, C9orf72, CA12, XG, PHOSPHO1, PRKAA2, AOAH, LPAR4, PTPN22, IFI6, FOSL1, CHRDL1, DDIT3, LRRC17, ANPEP, ANO5, CCNB1, BORA, CMYA5, SKA1, MEPE, KNSTRN, EPSTI1, TOX, ZDBF2, SMOC2, TFPI, CTSS, TLR1, CKS2, TPMT, EGR1, KCNQ5, DPYSL4, RBP4, MLC1, FCER1G, PDCD1LG2, ARHGAP25, NAV3, STIL, LGR5, APBB1IP, ARHGAP11B, PFKFB4, GBP1, BIRC5, OLFML2B, IL2RG, NCKAP1L, HMMR, H2BC14, DHRS3, FANCD2, KIF11, ANGPTL4, CASP3, KIF14, CLEC7A, MVP, SLC38A5, H2BC5, ISM1, XAF1, COL11A1, ECT2, KYNU, INSC, CXCL12, GALNT15, FRMPD4, MCM8, ADAMTS14, FANCB, SPP1, MYBL2, C1S, GMNN, LMNB1, TNFSF10, FXYD1

Column: 42003_2024_5790_MOESM6_ESM.xlsx-7_High1a_vs_High1b-Unnamed_0; 42003_2024_5790_MOESM6_ESM.xlsx-7_High1a_vs_High1b-gene
Genes (401): RBM39, CANX, TUBA1B, BGN, MT-ND4L, PAGE2B, PERP, MT1E, MTX1, TAF1D, HPCAL1, KLF2, NME1, MAGED2, TNFRSF11B, SOX4, ITM2C, PGK1, SBSPON, IFITM2, PLP2, ZFP36, ANTXR1, MT1A, ENO2, ANXA5, NPW, LOX, VEGFA, CDO1, HSPA9, GPM6B, ALKBH7, PTTG1IP, LDHB, COX7A2, IER3, ANGPTL2, UQCR11, RBM3, STC1, SDC1, CXCL14, PRDX1, WDR45B, PLA2G2A, SH3BGRL, HSPA8, FIS1, ATP5ME, C1QTNF3, HMGN1, PFN1, TATDN1, NDUFA13, COL6A3, GSTK1, CILP2, TNFRSF12A, HSPE1, GNAS, FN1, GSTP1, GBP2, SRM, SVIP, RPL7A, LAPTM4B, COL9A3, PTMS, TMEM98, FXYD5, PTGS2, NREP, ID1, BZW1, SIVA1, EGFLAM, MAD1L1, SQSTM1, IFITM3, TIMM13, KISS1R, MRPS6, AGPAT5, CNMD, UBE2V2, IFRD1, IGFBP7, SLPI, BEX3, ATOX1, OGN, GPAA1, IGFBP3, DYNLT3, DDX41, CD63, TNN, NR4A2, CCDC85B, TMBIM1, KLF4, HMGN2, HILPDA, SELENOW, HLA-A, C11orf96, RBPJ, HAPLN1, CAPN6, UGP2, CHID1, MT-ND3, FMOD, NDUFB1, PRDX4, SCD, PTGES3, MRPL23, P4HA2, INSIG2, FBXO2, TBC1D17, PTN, SMS, OXA1L, TALDO1, TNNT3, TMSB10, COL9A2, STC2, ATP5F1D, MMP2, ATP5MC3, KDM7A, TIMP3, DDIT3, CITED2, RCAN1, UQCRQ, PRDX2, LHFPL6, PAPOLA, MEST, OST4, NFKBIA, SLC5A3, SOD1, CCL28, SHC1, MDK, CD44, ERO1A, MATN3, FGFRL1, PDK4, SEC11A, AK2, C1QBP, COL9A1, YWHAG, PGF, NHP2, DNAJB9, IMPDH2, HK2, COX8A, COL1A1, NDUFA3, EMC9, MT1X, BHLHE40, CLU, HSP90B1, ATP5MF, SMIM3, SCX, RGCC, RCN2, SRSF3, RRBP1, PCOLCE, ARL6IP4, EIF4EBP1, SLC25A5, POMP, FKBP5, CKAP4, SPATS2L, BTG1, LSM7, MIMS1, GBE1, ANKRD37, ISOC2, FAM162A, GPX8, SELENOH, TPD52, SKP1, DBI, COL1A2, UBL5, SCRG1, SNORC, NRN1, THBS3, ATP5MJ, HLA-G, GAS6, IFI6, TPBG, ENPP1, CEBPG, TSPAN2, MATN2, TOMM20, FIRRM, LRRFIP1, POLR2L, CNN3, CALM2, GLUL, COL11A2, DNPH1, SERTAD4, ACAN, MARCKSL1, NAMPT, UFC1, LDHA, EFNA1, S100A13, PPP1R15A, NME3, ARRDC3, MT-ND4, SLC25A3, H3-3A, MRPL52, LY6E, VKORC1, TSPAN6, PYCR1, TSPAN4, F3, MT-CO3, LAMTOR4, BNIP3L, WWP2, PPIC, SLC6A6, COL11A1, MGP, LOXL3, MICOS10, MIA, BNIP3, HLA-C, C1QTNF4, TCEA1, TUBA1C, ELOB, TSC22D4, NNMT, EDN3, DLK1, SPCS2, GADD45B, MZT2B, GSN, DEPP1, RAB1A, TRAPPC1, PSMB5, SPP1, DKK3, KCNMA1, CTSD, PAIP2, COL4A2, CRABP2, ETNK2, CLEC2B, S100A1, COMP, PRELP, COX6C, MT-ND5, TMA7, INSIG1, CRISPLD2, NAXE, ID3, SPARC, CD82, MT1M, EGLN1, NDUFB11, VDAC2, STMP1, ICAM1, HSPA5, ANGPTL4, SDC4, NEDD8, PDIA6, HNRNPA1, G0S2, IL32, WDR33, CTHRC1, COL12A1, MT-CYB, SLC3A2, POSTN, MT3, PLAUR, MT-CO2, TNC, DARS1, PPIA, FAM13A, FXYD1, SRI, MT-ND2, ATP6AP2, NDRG1, S100B, RHOBTB3, RABAC1, MDH2, ATP1B1, RNMT, WFDC2, PEBP1, SELENBP1, MT-ATP6, CALD1, COL2A1, CFL1, CNPY2, WSB1, SERF2, CCN2, PHPT1, NR4A1, NDUFAF8, FABP5, BACE2, AZIN1, JUNB, PPP1R14C, VDAC1, SLC2A1, NMB, YWHAQ, MYL6, PLIN2, NAA38, SERPINA5, SLC25A6, GADD45G, EIF1B, COPS9, DOK1, EEF1B2, CD68, HLA-B, MT-CO1, NDUFS6, MAGED1, EIF5, CST3, SLC2A3, FKBP10, FSTL1, ANG, ATP5MC1, ADM, NME4, CAV1, S100A4, PODNL1, PGLS, EEF1D, CTSK, ACTB, TMSB4X, ZFP36L2, SPATS2, BAX, NDUFB7, LGMN, MT-ND1, MFAP2, JTB, NDUFB2, TSPO, NDUFA11

Column: 42003_2024_5790_MOESM6_ESM.xlsx-8_High2a_vs_High2b-Unnamed_0; 42003_2024_5790_MOESM6_ESM.xlsx-8_High2a_vs_High2b-gene
Genes (190): ARPC5, CHI3L1, CCDC80, HMGCS1, IVNS1ABP, INSIG1, PLP2, COL1A2, KRT14, EMP3, ECM1, COL8A1, SEMA5A, HSPA1B, CYBRD1, ACOT7, DUSP1, FOS, MCL1, SOX4, INHA, KLF6, C11orf96, CD44, MXRA8, HNRNPA1, SERPINE2, RHOA, SRPX, LTBP1, MYL12B, COMP, MAP1B, PPP1R15A, CCN1, TNC, CRIP1, SRP14, GADD45B, PDLIM1, DCN, CAPS, CCDC68, LTC4S, CD151, NRN1, PFN1, F2R, MAF, LTBP2, KIAA0040, MGP, S100A4, MMP2, CCND1, COL9A2, FST, PMAIP1, CAPG, FLNA, ELN, RGS2, S100A11, EGFLAM, KLF2, CRABP2, ARPC2, HSPA1A, IFITM3, S100B, MGST3, CLEC3A, HSPA6, CD55, CD59, C1orf21, COL9A1, DAB2, COL2A1, TPD52L1, PLAUR, FKBP1A, RTN4, CYBA, TIMP1, PAPSS2, HSPH1, TAGLN2, MYL12A, FN1, KCNMA1, RAB31, MYH9, COL12A1, CEBPB, MT1X, TGFBI, MYADM, AKAP13, CHADL, FNDC1, PPP1R1B, THBS1, SCRG1, CHPF, DYNLL1, CFL1, TGFB1, CAPN6, TXNIP, IGFBP7, ENPP1, SBDS, LOXL1, CXCL14, ACAN, SOD3, HMOX1, JUNB, HSP90AA1, TMSB4X, ZFP36L2, SPOCK1, TNNT3, COL11A2, TMEM204, CD164, NFKBIA, MSMO1, CLU, TUBB4B, SNORC, CD63, BRI3, DPT, PCSK2, IGFBP3, COL9A3, GABARAPL2, COL11A1, IER2, SERPINE1, COL27A1, HSPB1, CCN2, CLTB, ZFP36, C3orf70, LBH, TM4SF1, ARL6IP5, TPM3, RBMS1, DLK1, SLC20A1, ZFP36L1, TPM4, FGFBP2, NPC2, IDI1, LAPTM4A, TXN, ITM2B, GEM, MYL6, ANKH, IDS, CDH11, MT1E, ID2, FXYD5, EFEMP1, RND3, ITGBL1, FBN1, ARPC1B, TPST2, IGFBP2, HAPLN1, FDPS, RHOB, ACTB, S100A13, TIMP3, ITGB1, PLA2G2A, TYMP, PRSS23, CCPG1, LMNA
